Paper: PMC5342710
Source: Rummagene, which extracts columns of genes from supplementary tables. Genes are given as human symbols even where the study used another organism, and not in the table's order.

Column: oncotarget-07-74895-s002.docx-0-Gene_symbol
Caption: of 280 ion channel genes were collected for the present study (Additional file 1: **Supplementary Table S1**)
Genes (276): ANO1, ANO2, CACNA1A, CACNA1B, CACNA1C, CACNA1D, CACNA1E, CACNA1F, CACNA1G, CACNA1H, CACNA1I, CACNA1S, CACNA2D1, CACNA2D2, CACNA2D3, CACNA2D4, CACNB1, CACNB2, CACNB3, CACNB4, CACNG1, CACNG2, CACNG3, CACNG4, CACNG5, CACNG6, CACNG7, CACNG8, CATSPER1, CATSPER2, CATSPER3, CATSPER4, CATSPERB, CATSPERD, CATSPERG, CHRNA1, CHRNA10, CHRNA2, CHRNA3, CHRNA4, CHRNA5, CHRNA6, CHRNA7, CHRNA9, CHRNB1, CHRNB2, CHRNB3, CHRNB4, CHRND, CHRNE, CHRNG, CLCA1, CLCA2, CLCC1, CLCN1, CLCN2, CLCN3, CLCN4, CLCN5, CLCN6, CLCN7, CLCNKA, CLCNKB, CLIC1, CLIC2, CLIC3, CLIC4, CLIC5, CLIC6, CNGA1, CNGA2, CNGA3, CNGA4, CNGB1, CNGB3, GABRA1, GABRA2, GABRA3, GABRA4, GABRA5, GABRA6, GABRB1, GABRB2, GABRB3, GABRD, GABRE, GABRG1, GABRG2, GABRG3, GABRP, GABRQ, GABRR1, GABRR2, GABRR3, GLRA1, GLRA2, GLRA3, GRIA1, GRIA2, GRIA3, GRIA4, GRID1, GRID2, GRIK1, GRIK2, GRIK3, GRIK4, GRIK5, GRIN1, GRIN2A, GRIN2B, GRIN2C, GRIN2D, GRIN3A, GRIN3B, HCN1, HCN2, HCN3, HCN4, HTR3A, HTR3B, HTR3C, HTR3D, HTR3E, HVCN1, KCNA1, KCNA10, KCNA2, KCNA3, KCNA4, KCNA5, KCNA6, KCNA7, KCNAB1, KCNAB2, KCNAB3, KCNB1, KCNB2, KCNC1, KCNC2, KCNC3, KCNC4, KCND1, KCND2, KCND3, KCNE1, KCNE2, KCNE3, KCNE4, KCNE5, KCNF1, KCNG1, KCNG2, KCNG3, KCNG4, KCNH1, KCNH2, KCNH3, KCNH4, KCNH5, KCNH6, KCNH7, KCNH8, KCNJ1, KCNJ10, KCNJ11, KCNJ12, KCNJ13, KCNJ14, KCNJ15, KCNJ16, KCNJ18, KCNJ2, KCNJ3, KCNJ4, KCNJ5, KCNJ6, KCNJ8, KCNJ9, KCNK1, KCNK10, KCNK12, KCNK13, KCNK15, KCNK16, KCNK17, KCNK18, KCNK2, KCNK3, KCNK4, KCNK5, KCNK6, KCNK7, KCNK9, KCNMA1, KCNMB1, KCNMB2, KCNMB3, KCNMB4, KCNN1, KCNN2, KCNN3, KCNN4, KCNQ1, KCNQ2, KCNQ3, KCNQ4, KCNQ5, KCNS1, KCNS2, KCNS3, KCNT1, KCNT2, KCNU1, KCNV1, KCNV2, MCOLN1, MCOLN2, MCOLN3, NALCN, P2RX1, P2RX2, P2RX3, P2RX4, P2RX5, P2RX6, P2RX7, PKD1, PKD2, PKD2L1, PKD2L2, SCN10A, SCN11A, SCN1A, SCN1B, SCN2A, SCN2B, SCN3A, SCN3B, SCN4A, SCN4B, SCN5A, SCN7A, SCN8A, SCN9A, SCNN1A, SCNN1B, SCNN1D, SCNN1G, TPCN1, TPCN2, TRPA1, TRPC1, TRPC3, TRPC4, TRPC5, TRPC6, TRPC7, TRPM1, TRPM2, TRPM3, TRPM4, TRPM5, TRPM6, TRPM7, TRPM8, TRPV1, TRPV2, TRPV3, TRPV4, TRPV5, TRPV6, VDAC1, VDAC2, VDAC3, ZACN

Column: oncotarget-07-74895-s003.docx-0-PLAUR
Caption: overlapped genes (424 genes with increased expression in high risk group, Additional file 1: **Supplementary Table S4**)
Genes (79): ANXA2, ARID5A, ARPC1B, BCL3, C1R, CAVIN1, CEBPD, CFLAR, CHI3L1, CKAP4, CLIC1, COL1A1, COL6A1, COL6A2, CRIP1, DCBLD2, DDOST, DRAM1, EIF4EBP1, EMILIN1, FAM20C, FOSL1, G0S2, GDF15, HEXB, HSPA5, ICAM3, IER5L, IFI30, IFNGR2, IFRD2, IGFBP4, ISG20, ITGA5, KDELR3, LGALS1, LOXL2, LY96, MANF, MBD2, MDK, MYL12A, MYL9, NNMT, P3H1, P4HB, PCOLCE, PFN1, PHLDA2, PLK3, PLP2, PMM2, PRDX4, PTX3, RAC2, RCN3, RDH10, RELB, RRAS, S100A11, S100A4, SERPINE1, SERTAD1, SLC16A3, SOCS3, SPAG4, STC1, SYNPO, TGFBI, THBD, TIMP1, TMSB10, TNFRSF12A, TNFRSF14, TRADD, TWF2, UAP1, VAMP5, VKORC1

Column: oncotarget-07-74895-s003.docx-0-ANGPTL4
Caption: overlapped genes (424 genes with increased expression in high risk group, Additional file 1: **Supplementary Table S4**)
Genes (78): ABCC3, ACTN1, BACE2, BRI3, C1QTNF6, CA9, CALR, CAPZA1, CARD16, CCN1, CD44, CHSY1, CLEC2B, COL1A2, COL3A1, COL5A1, COLGALT1, COXFA4L3, CSTA, CXCL8, DNAJB1, DUSP5, EMP3, ETHE1, GADD45B, GLIPR1, GPX8, HSPA6, ICAM1, IL10RB, IRF1, ITGA3, JUN, LAMB1, LMAN2, LOX, LOXL1, LUM, MAFF, MCUB, MICALL2, MXRA5, MYDGF, NECTIN2, NTAN1, OLFML2B, PDIA3, PDIA5, PGK1, PLOD1, PPIB, RAP2B, RBPMS, REEP4, RGS16, RPN1, S100A10, SAT1, SLC10A3, SLC16A10, SLC20A1, SLC25A37, SRPX2, STBD1, TCIRG1, TEAD3, THBS1, TMED9, TMEM158, TMEM43, TNFRSF1A, TPM2, TSPAN4, TUBB6, TYMP, WIPI1, YBX3, ZDHHC18

Column: oncotarget-07-74895-s003.docx-0-MRC2
Caption: overlapped genes (424 genes with increased expression in high risk group, Additional file 1: **Supplementary Table S4**)
Genes (78): ACTA2, ADAM12, ADM, ALG2, ANXA1, ARF6, ARSJ, BCKDK, BCL10, BGN, C11orf24, C1RL, C1S, CD248, CD63, CDCP1, CDR2, CHST2, CLEC5A, CNN2, CTSC, CXCL3, CXCR4, EFEMP2, EHD2, EPHA2, ERO1A, ETV6, FADD, FAM50A, FKBP10, FOSL2, GADD45A, GALM, GMPPB, HEXA, HSD3B7, IGFBP2, ITGB3, ITPKC, KDELR1, LIF, MMP14, MMP9, NAMPT, NOD1, NUDT19, PDIA4, PDLIM1, PGAP6, PLOD3, PLXND1, PML, RARS1, REXO2, RUNX1, SDF2L1, SDF4, SEC24D, SERPINA1, SERPINH1, SERTAD3, SHKBP1, SLC25A43, SLC2A4RG, SMS, SOCS1, SP140L, SSR3, SYDE1, TAGLN, TNC, TNFRSF10B, TNFRSF1B, TOR1B, TRIP10, XBP1, ZNF600

Column: oncotarget-07-74895-s003.docx-0-QSOX1
Caption: overlapped genes (424 genes with increased expression in high risk group, Additional file 1: **Supplementary Table S4**)
Genes (77): ADAMTSL4, ALG3, ARPC2, ASPN, BATF3, BAX, C6orf141, CFI, CNIH3, CNOT12, COL4A2, COL5A2, COL6A3, CSNK1G2, CTHRC1, DPYD, EFNB2, EMILIN2, ERP44, FAM114A1, FNDC3B, FSTL1, FZD1, FZD7, GALNT2, GBE1, HAS2, HLA-B, HSP90B1, IBSP, IGFBP3, IMPDH1, KCNE4, KDELR2, KLF10, LAMC1, LAPTM4A, LOXL3, MAP2K3, MSN, MYH9, NIBAN1, NR2F6, NRP1, OSMR, PABPC4, PDLIM7, PLA2G5, PLAU, PLIN2, PLOD2, PMEPA1, PPIC, PTPN2, RAB27A, RAB32, RCAN1, RIPK1, S100A6, SDC1, SIL1, SLC27A3, SNAI2, SPON2, TCIM, TGFB1, TM9SF1, TNFAIP8, TRAM2, TRIP6, TSPO, UPP1, VIM, WTIP, ZDHHC5, ZFP36L2, ZNF394

Column: oncotarget-07-74895-s003.docx-0-CCDC102A
Caption: overlapped genes (424 genes with increased expression in high risk group, Additional file 1: **Supplementary Table S4**)
Genes (79): ACTN4, ADPGK, ARL4C, ARSD, ATP13A3, B3GNT5, CA12, CARS2, CASP4, CD276, CD93, CHPF, CHPF2, CHRNA9, CMTM3, COL4A1, CRTAP, CTSA, DIRAS3, DSE, EMP1, ENG, EPHB4, ERRFI1, ESM1, F11R, FKBP11, FN1, FUCA2, GALNS, GBP2, GGCT, GLMP, GNS, IQGAP1, ITGA4, LAMB2, LGALS3, LMAN1, LRRN4CL, LTBP3, MAP3K6, MAPKAPK2, MCL1, MGAT4B, MIF, MYO1C, NEDD9, NFKBIZ, NIBAN2, NUCB1, PCSK5, PLEKHA4, PLS3, PLSCR1, PLXNB2, POGLUT3, PRF1, PTP4A3, PTPN9, PXDN, RAB13, RBMS1, RPL28, SLC12A7, SLC25A19, SLC30A7, SLC67A1, SP100, SPOCD1, SQOR, TENT5A, TPM4, TRABD, TXNDC5, VDR, WWTR1, ZNF217, ZYX

Column: oncotarget-07-74895-s003.docx-0-IFI16
Caption: overlapped genes (424 genes with increased expression in high risk group, Additional file 1: **Supplementary Table S4**)
Genes (23): ADAM9, ADGRE2, CD151, CIB1, DPP4, EHD4, ERI1, FBLN7, GBP1, GPC4, GUSB, HLA-A, ITPRIPL2, LATS2, LZTS1, MTMR11, NRP2, SEC61A1, SLC4A7, SOD2, SRD5A1, ST8SIA4, TNFAIP3
